Source: Rummagene, which extracts columns of genes from supplementary tables. Genes are given as human symbols even where the study used another organism, and not in the table's order.

Genes (295): ABCA7, ABHD16A, ABTB1, ACTA2, ACYP2, ADAM19, AGER, AGPAT1, AHI1, AIF1, AK3, AKAP13, APOM, ARFIP1, ARL6IP4, ATP5MC1, ATP6V1G2, B3GALT4, BBS2, BOK, BORCS7, BTN2A1, BTN3A2, C15orf61, C2, C20orf204, C6orf136, CAPG, CARMIL1, CAST, CCDC152, CCDC163, CCHCR1, CD101, CD247, CD3E, CDK5R1, CEBPG, CENPV, CLIC3, CMC1, CNOT9, COX7A2L, CPNE1, CPNE3, CXCR4, DDX42, DDX5, DDX55, DHX16, DHX32, DNAJC15, DRAM2, DXO, EFCAB13, EGFL8, EHMT2, EMB, EML4, ENO1, ERI1, FADS1, FADS2, FAM3C, FCER1G, FCGR2A, FCRLA, FKBPL, FNTB, FXYD5, GADD45G, GALNT2, GINM1, GNGT2, GPR18, GPR63, GSDMA, GSDMB, GTF2H4, H1-5, H2AC11, H2AC12, H2AC13, H2AC14, H2AC15, H2AC17, H2AC4, H2BC11, H2BC13, H2BC15, H2BC17, H2BC3, H2BC9, H3C10, H3C11, H3C12, H3C2, H3C4, H4C1, H4C11, H4C12, H4C2, H4C5, H4C6, H4C9, HAX1, HELLS, HFE, HHEX, HINT1, HIVEP3, HLA-A, HLA-C, HLA-DMA, HLA-DOA, HLA-DOB, HLA-DPA1, HLA-DPB1, HLA-DQA1, HLA-DQA2, HLA-DQB1, HLA-DQB2, HLA-DRB1, HLA-DRB5, HLA-E, HLA-F, HLA-G, HMGN4, HOXB2, HOXB4, HSD17B8, HSP90B1, HSPA1B, IER3, IL18R1, IL18RAP, IL4R, INPP4B, ITM2B, ITPR3, KDELR2, KIAA1143, KIAA1586, KLHL25, KRTCAP3, LBX2, LCNL1, LDLRAP1, LGMN, LILRB2, LIMD2, LIPA, LITAF, LLGL1, LSM4, LST1, LTBP1, LY6G5C, LY75, MACF1, MANEA, MAST4, MAX, MC1R, MDC1, MEAF6, MICA, MICB, MMEL1, MORC3, MPHOSPH9, MPIG6B, MPZL2, MRPL48, MSH5, MTHFD1L, MUC20, MYRF, NCR3, NDFIP1, NDUFAF8, NECTIN2, NFKBIL1, NFKBIZ, NKAPL, NT5E, NUDT18, ORMDL3, PABPC4, PARK7, PBX2, PBX3, PGBD1, PIF1, PLEKHA5, PNMT, POP5, PPT2, PRPF6, PRR3, PRSS16, PSD4, PSMB9, PSMD2, PSTPIP1, PTGDS, RAB11A, RAPGEF6, RBM6, RBMS1, REL, RGS12, RGS17, RGS19, RHOH, RIN1, RIN3, RPL10A, RPL13, RPL22L1, RPP21, RPS26, RPS3A, RSU1, SAMD10, SAMD3, SARS2, SCAND1, SCAND3, SCD5, SCRN2, SERPINB9, SESN1, SH2D2A, SLC22A5, SLC2A4RG, SLC44A4, SLC67A1, SMAD5, SMAGP, SNPH, SNRNP35, SNRPD3, SPAG7, SPATA20, SPATA21, STMN3, STX2, SURF1, SYK, TCAP, TCF19, TCF25, THBS1, THEM4, TMEM156, TMEM171, TMEM258, TMEM50A, TNF, TNFRSF14, TNFRSF18, TNFSF13B, TRIM39, TSPAN3, TTC39C, TYROBP, UBE2I, UBXN11, UBXN6, VARS2, VPS52, VSIR, VWA7, WDR73, XBP1, XCL1, ZBTB22, ZBTB9, ZC3H7A, ZDHHC4, ZFP57, ZKSCAN3, ZKSCAN4, ZKSCAN8, ZNF165, ZNF322, ZNF391, ZNF652, ZNF680, ZNF846, ZSCAN12, ZSCAN16, ZSCAN31, ZSCAN9
Column: 12967_2026_8625_MOESM4_ESM.xlsx-Table_S11-Unnamed_9

Genes (160): ABHD16A, ACAP1, ACY1, ADAM19, AGER, AHI1, AKIRIN1, APOM, ARHGEF10, ARPC3, ATAT1, ATP6V1G2, B3GALT4, BOK, C2, CCHCR1, CCS, CCZ1, CCZ1B, CD247, CDO1, CENPV, CEP170B, CFLAR, CLBA1, CNN2, COX6B1, DDAH2, DDR1, DDX5, DDX6, DGKQ, DOCK8, DXO, EGFL8, FADS1, FADS2, FCER1G, FKBPL, FUBP1, GCHFR, GNGT2, GPR18, GSDMA, GSDMB, GTF2H4, H2AC12, H2AC13, H2AC15, H2AC4, H2BC11, H2BC13, H2BC15, H2BC9, H3C2, H4C11, H4C12, H4C5, H4C6, H4C9, HFE, HHEX, HLA-C, HLA-DMA, HLA-DOB, HLA-DPB1, HLA-DQA1, HLA-DQA2, HLA-DQB1, HLA-DQB2, HLA-DRB1, HLA-DRB5, HLA-G, HMGN4, HOXB2, HOXB3, HOXB4, HSD17B8, HSPA1B, ICA1L, IDH2, IER3, IGFBP3, IL18R1, IL18RAP, IL4R, ITPR3, JAZF1, KYNU, LBH, LCLAT1, LST1, LTA, LY6G5C, MANBA, MDH1, MEI1, MICA, MICB, MILR1, MPIG6B, MRPS21, MSH5, MTERF4, NBPF1, NDFIP1, NDUFS5, NKAPL, NOTCH4, ORMDL3, PABPC4, PASK, PAX8, PBX2, PBX3, PGBD1, PNMT, PPP1R3B, PPT2, PRR3, PRRT1, PSMB9, RBM26, RBM6, RIN3, RMDN3, RPL4, RPS26, RXRB, S100P, SCAND3, SKIC2, SLC22A5, SLC2A4RG, SLC44A2, SLC44A4, SLFN5, SYNGAP1, TAPBP, TCF19, TMEM258, TNF, TRAPPC2L, TRIM47, TSEN54, TTC12, UBE2E2, VPS52, WHR1, ZBTB22, ZBTB9, ZFP57, ZFP90, ZKSCAN4, ZKSCAN8, ZNF165, ZNF391, ZSCAN12, ZSCAN31, ZSCAN9
Column: 12967_2026_8625_MOESM4_ESM.xlsx-Table_S12-Unnamed_9

Genes (23): AFAP1, BDH2, DRAM2, ERAP2, FAM13A, GNGT2, HLA-C, HLA-DQA1, HLA-DRB1, HLA-DRB5, LILRA3, LLGL1, MBP, MX2, NT5C3B, PBX3, PGS1, PHACTR4, RHBDL1, SLC22A5, STK32C, TRMT112, TSPAN3
Column: 12967_2026_8625_MOESM4_ESM.xlsx-Table_S22-Unnamed_9

Genes (5): CEP43, HLA-DQA1, HLA-DQA2, HLA-DQB2, PBX3
Column: 12967_2026_8625_MOESM4_ESM.xlsx-Table_S23-Unnamed_9

Genes (6): ANKRD55, HLA-A, IL6ST, LKAAEAR1, RMDN3, STMN3
Column: 12967_2026_8625_MOESM4_ESM.xlsx-Table_S32-Unnamed_9

Genes (10): GNL1, HLA-B, HLA-DOB, HLA-DPB1, HLA-DQB1, HLA-DQB2, HSD17B8, MSH5, PRRT1, VARS2
Column: 12967_2026_8625_MOESM4_ESM.xlsx-Table_S41-Unnamed_9

Genes (16): CD247, CD3E, COX6B1, DDX6, ERAP2, FADS1, FCER1G, GNL1, GPR18, HLA-DRB5, IL6ST, NDUFS5, RGS17, RPS26, SERPINB9, SYK
Column: 12967_2026_8625_MOESM4_ESM.xlsx-Table_S42-Table_S42_Representative_PheWAS_signals_for_prioritized_drug-linked_candidate_genes

Paper: PMC13656440
